Paper: PMC12710266
Gene lists read by software from the paper's tables and supplementary files (Rummagene). Names were converted to human gene symbols, whatever the organism studied; row order is not kept.

Column: IANN_A_2602321_SM0136.docx-0-Genes
Genes (23): B3GNT3, B3GNT4, B4GALNT1, B4GALT5, GALNT3, GCNT3, MAG, NEU1, NEU3, SELE, SIGLEC10, SIGLEC14, SIGLEC7, SIGLEC9, ST3GAL6, ST6GAL1, ST6GALNAC1, ST6GALNAC2, ST6GALNAC3, ST6GALNAC4, ST6GALNAC5, ST6GALNAC6, ST8SIA1

Column: IANN_A_2602321_SM0132.docx-0-Checkpoint
Genes (8): CD274, CTLA4, HAVCR2, LAG3, LGALS9, PDCD1, PDCD1LG2, TIGIT
